Paper: PMC7682802
Gene lists read by software from the paper's tables and supplementary files (Rummagene). Names were converted to human gene symbols, whatever the organism studied; row order is not kept.

Column: ijn-15-8983.nxml--Target_Genes
Caption: detection. The sequences of different primers we used in this step were displayed in **Table 1**  Real-time Polymerase Chain Reaction Primers used in this StudyALPCOL-1OPNRUNX2OCNRANKLTRAPGAPDH
Genes (6): TNFSF11, BGLAP, SPP1, TRAP, GAPDH, RUNX2
